Paper: PMC7313672
Gene lists read by software from the paper's tables and supplementary files (Rummagene). Names were converted to human gene symbols, whatever the organism studied; row order is not kept.

Column: v1.xml-Table_1-Gene
Genes (20): DDX3X SMC1A CA5B RPS4X KDM5C DDIT3 LRRC37A2 TMC5 ZFX EIF1AX ZRSR2 SYAP1 KDM6A PUDP GYG2 ARSD PNPLA4 STS TRAPPC2 FUNDC1
